Paper: PMC9360325
Source: Rummagene, which extracts columns of genes from supplementary tables. Genes are given as human symbols even where the study used another organism, and not in the table's order.

Column: DataSheet_3.xlsx-DEGs_DnsvsMns_155UP-Data_file_S3A_Upregulated_DEGs_in_DCATH-2_trained_unstimulated_dTHP-1_cells
Caption: Click here for additional data file
Genes (149): ABCG2, ABLIM3, ACP5, ADCY1, ADCY8, ADM2, AFAP1L1, AJUBA, AK8, ALDH1A2, ANP32B, AQP9, ATP6V0D2, BAALC, BBC3, BCL2A1, BHLHE41, BMP7, CD274, CD55, CHAC1, CHIT1, CHST15, CLGN, COL15A1, COL22A1, COL4A2, COL6A1, COL6A3, CPEB1, CR1, CRABP2, CRTAM, CSF1, CST7, CTTN, CXCL8, DDIT3, DENND2D, DIRAS2, DOCK3, DPP4, DUSP4, DUSP5, DYSF, ECE1, EIF1, EMP1, ENTHD1, FGR, FLT1, FTH1, GDF15, GOLGA7B, GPNMB, GSDME, GUCY1A2, GUCY2F, HEBP1, HEY1, HGD, HK2, IER3, IL31RA, ISM1, ITGA3, ITGAX, KCNC4, KCNE1, KCNG1, KCNJ5, KCNQ4, KCP, KLF9, L1CAM, LARP6, LGALS3, LILRB3, LURAP1L, MAFF, MAP1LC3B, MATK, MCOLN3, MEIS3, MSC, N4BP3, NUPR1, NXPH4, OPTN, ORM1, OSCAR, OSGIN1, OTOA, P2RX7, PAQR5, PCDH1, PIERCE2, PIM1, PLA2G7, PLK3, PPIL6, PPP1R15A, PPP1R27, PPTC7, PRPF19, RAI14, RASGRF1, RETREG1, RGS20, RND3, RPIA, RTN4R, SEMA3C, SEPTIN10, SERPINE1, SERPINE2, SESN2, SH3BP5, SHANK3, SHISAL1, SLAMF7, SLC12A8, SLC26A11, SLC6A12, SLC7A11, SLC7A2, SORCS2, SOWAHC, SPOCD1, SPSB1, SPTA1, SSTR2, STC2, TDRD9, TGIF1, TIMP3, TM4SF19, TMEM140, TNF, TNFRSF12A, TRIB2, TRIB3, TRIM54, TSKU, ULBP1, UPP1, VEGFA, VWA5A, ZNF827

Column: DataSheet_3.xlsx-DEGs_DnsvsMns_126DOWN-Data_file_S3B_Downregulated_DEGs_in_DCATH-2_trained_unstimulated_dTHP-1_cells
Caption: Click here for additional data file
Genes (122): ACE, ACKR3, ADAM19, ADAMTS17, ADGRE1, AGR2, ARHGAP6, ARMC2, ARVCF, BMP6, C1QA, C1QB, C1QC, CALCRL, CAPN11, CD163, CD163L1, CD1C, CD226, CD74, CHN2, CIITA, CLEC17A, CLVS1, COL10A1, CREM, CTTNBP2, CXCL12, DENND11, DIO2, DLL1, EDN1, ENHO, EOMES, EPB41L4A, EPHB3, F13A1, FCGR2C, FCGR3A, FLRT2, FOLR2, FPR1, FPR3, GABRB2, GFRA2, GGTA1, GIMAP4, GLIPR1, GPRIN3, GSDMA, HLA-DPA1, HLA-DPB1, HLA-DQA1, HLA-DRA, HLA-DRB5, HOXB6, IFI44L, IFIT1, IGF1, IL10, IQCN, ITGA10, ITGA9, JUP, KL, KLHL29, LBH, LPAR5, LRRC37A3, LYVE1, MAMDC2, MEGF10, MMRN2, MPEG1, MYOM1, MYOZ2, NAIP, NBL1, NFIA, NLRP1, OLFML3, PBX1, PCDH12, PCDHB7, PCSK5, PDE7B, PDK4, PGM5, PIK3IP1, PKD1L3, RAPH1, RGS2, RHOB, RIMKLA, RNASE1, RNF150, RORB, S100B, S1PR1, SELENOP, SEMA6A, SIGLEC1, SIGLEC10, SLC16A10, SLC4A4, SLC7A8, SLC9A9, SORCS1, SSBP2, STAT4, SYT4, THBS1, TLR8, TLX1, TMPRSS13, TMPRSS9, TNFRSF11A, TRPC6, TUBA1A, TXLNB, USP53, WNT2B

Column: DataSheet_3.xlsx-DEGs_DLPSvsMLPS_71UP-Data_file_S3C_Upregulated_DEGs_in_DCATH-2_trained_LPS-stimulated_dTHP-1_cells
Caption: Click here for additional data file
Genes (68): ABCG2, ABLIM3, ACP5, ADCY1, ADM2, AFAP1L1, AHNAK2, ANP32B, ATP6V0D2, CCL18, CCRL2, CD22, CHIT1, COL6A3, CR1, CRTAM, CSF1, CSF2, CTTN, CXCL3, CXCL8, DOCK3, DYSF, EIF1, EMP1, FOXF1, GDF15, GPNMB, HSPBAP1, IER3, IL1A, IL6, ITGA3, ITGAX, KCNJ5, KCP, KLF2, LGALS3, LIF, MAP1LC3B, MATK, MFSD2A, MYLK, OSCAR, PCDH1, PPP1R27, PPTC7, PRPF19, PRXL2B, PTGS2, RASGRF1, SEPTIN10, SEPTIN3, SERPINE1, SH3BP5, SLC12A8, SLC26A11, SPOCD1, SPTA1, TIE1, TM4SF19, TNF, TNFSF15, TRIB3, TRIM47, TRPM8, VWA5A, ZNF358

Column: DataSheet_3.xlsx-DEGs_DLPSvsMLPS_54DOWN-Data_file_S3D_Downregulated_DEGs_in_DCATH-2_trained_LPS-stimulated_dTHP-1_cells
Caption: Click here for additional data file
Genes (54): ADAM19, ADAMTS17, AGR2, BLNK, C1QA, C1QC, CASS4, CD86, CIITA, CRLF2, CTHRC1, DIO2, EDN1, EHF, ENHO, F13A1, FCGR3A, FOLR2, FSD1L, FSTL3, GABRB2, GGTA1, GPR158, GPR183, GSDMA, HLA-DPA1, HLA-DPB1, HLA-DRA, HLA-DRB5, IGF1, IL2RA, IRF4, KL, KLHL29, LGI2, LILRA5, LILRB2, MARCHF1, MMP19, MYO7A, OLFML3, PITPNM3, RBKS, RNASE1, SELENOP, SLA, SLC16A10, SLC7A8, SORCS1, SYT4, SYTL3, TLR8, TMPRSS13, TUBA1A
